Gene lists read by software from the paper's tables and supplementary files (Rummagene). Names were converted to human gene symbols, whatever the organism studied; row order is not kept.

Genes (33): ACACA, ACTA2, ADRB2, BAAT, CEBPB, EGFR, ESR1, FAS, GAPDH, GCLM, GRB2, HDAC6, HSPA5, INSR, MET, MLXIPL, MYC, NCOR2, NOS2, NR1H4, NR3C1, NUCLEOLIN, PPARG, PPARGC1A, PRKCZ, PRKDC, RARB, SNAI2, SRSF2, TGFB1, TLN1, TPI1, XRCC5
Column: 13402_2021_622_MOESM3_ESM.xlsx-Sheet-Symbol
Caption: (XLSX 20 kb)

Paper: PMC8516775
